Paper: PMC11558205
Source: Rummagene, which extracts columns of genes from supplementary tables. Genes are given as human symbols even where the study used another organism, and not in the table's order.

Column: BTM2-9-e10677.nxml-TABLE_1-Linker_type
Genes (7): ERBB2, TNFRSF17, CD19, TACSTD2, EGFR, CD22, TNFRSF8
